Paper: PMC11118334
Source: Rummagene, which extracts columns of genes from supplementary tables. Genes are given as human symbols even where the study used another organism, and not in the table's order.

Column: media-1.pdf-8-Gene
Genes (19): EDF1 GIGYF2 ZNF598 ASCC2 MAP3K20 PELO ASCC1 KLHDC10 MKRN1 VCP ASCC3 NEMF HBS1L LTN1 ANKZF1 RCHY1 XRN1 RACK1 ABCE1
